Paper: PMC10150489 (part 2 of 2)
Source: Rummagene, which extracts columns of genes from supplementary tables. Genes are given as human symbols even where the study used another organism, and not in the table's order.

Column: 40104_2023_864_MOESM14_ESM.xlsx-NC-OE_D0-D0-Gene_Name
Caption: down-regulated in CLN8OE cells compared to CLN8NC cells on d 3, respectively (Additional file **14**)  Additional file 14: Table S9. The list of DEGs related CLN8 over-expression and control cells
Genes (2353): ANKRD11, RBM14, CLK3, SPP1, NGF, NUDT9, PRR14L, TAB3, PPIL1, TMEM50B, RRP1B, THNSL1, ATP6V1C1, ZC2HC1A, SLC6A13, ARL4A, POLR3H, CASKIN2, PPARG, ZMPSTE24, PKLR, FZD1, TP53BP1, TCTN3, MTLN, EIF5, MPPE1, UBQLN1, BACE2, GALNT11, LYST, RIPOR3, UBAC2, AGBL5, KRT7, PRMT9, INTS13, NRG1, NPHP3, BCAT1, SCRIB, PCF11, RAB39B, CANT1, FAM185A, GNG7, GPD2, VAPA, DCLRE1C, PRRC1, ZMIZ1, UBN1, MYH10, ANKMY1, MBNL3, KLHL24, PPDPF, ANXA2, OSBPL5, FOXL1, MAP3K9, SEMA4B, MFSD11, AREL1, SMAD9, VCF1, TMEM63C, RHOT1, BCKDHA, RPS6KL1, PBX1, CDCA4, LEKR1, P2RX5, FSTL3, SVIL, RARS2, AGO3, F5, CLIC4, EXT2, LYRM1, BBS9, CEP78, ACTA1, ACLY, LDHA, RCOR3, GRHL1, PRMT1, FIP1L1, BEND6, KLHL15, TAFA3, KARS1, ZBTB46, RUFY3, TSEN2, CASP8AP2, SMOC1, LAMA1, ASTE1, KNTC1, SLC43A3, SYNE2, ETS2, TESK2, PLCD3, EVA1B, RSRC2, SLC9A5, QTMAN, PRKD1, SPATA4, PDLIM4, OGDH, TIMM9, TPM4, ABCB10, KLHL10, SYTL3, AFMID, CRLS1, BMP2, NOCT, THOC2, AP3M2, RSRP1, SMARCA1, ETAA1, UBTF, BTBD18, ZNF185, IRF8, ZNF341, VDAC3, LRSAM1, RNF7, TMEM237, BNC2, PLCB4, TYW5, CORO1C, GGA1, MGAT3, ENO1, LRIG2, ZSWIM8, BCLAF1, VRK2, RPS6KA1, PCCA, PHF21A, JAKMIP2, PIP4K2A, ARHGAP19, MARK1, ARHGAP12, CENPE, WAPL, MBNL1, DCP2, CDKN1B, TBCE, OPRD1, COX4I1, HIC2, DNMT3A, TAPT1, ITFG1, WDR1, ARHGAP29, HACD2, COL3A1, CEP250, HNRNPA1, BTBD6, SLC35E4, NID2, TAF1, GMEB1, EPS15L1, CPEB2, ZC2HC1C, POLA1, CCDC186, ROBO1, KIZ, PARP6, MTHFD1, TBX3, CDC27, DBNDD1, SF3B3, ARL16, APLP2, INSIG2, SZRD1, SPATA22, SLC25A21, OSCP1, BEND3, TTC3, AGO1, USP47, TSHZ2, IL31RA, PPP2R3A, DENND6B, SLC39A5, CMIP, CLMN, PAPOLB, DOCK10, MINDY3, ARHGAP1, STRADB, COPS9, ATP6V1A, CST3, PAPLN, DUSP4, EHBP1, TNFAIP2, CHRNA6, ITPK1, SLC43A2, C1S, RHOT2, IFNAR1, RGS19, PMPCA, GSAP, ST7L, CNNM1, ALDH1A1, LRRCC1, TNFRSF11B, MPPED1, NEB, AHDC1, INTS6L, RIN2, DNA2, OSBPL6, HGH1, ISM2, IL18BP, ASB12, OGFOD2, RPIA, PDE4D, MGMT, FRRS1L, ADAT1, VDAC1, FKBP5, RNF216, ZDHHC16, HNRNPDL, GTF2I, TMBIM1, LAMA5, DDB2, GNE, DZIP1, NUFIP2, KIF23, ETFA, BIVM, CLDND1, GEM, TMEM184B, CHKA, LNPEP, SOCS2, XPC, TENM2, ALPK1, PSMD12, PASK, MAP3K12, ADORA2B, LMO1, PRICKLE4, EML4, HYAL3, TTLL1, STRADA, NAALADL2, FRS3, GALE, ABI2, MCL1, CFAP263, ZNF618, TRMU, CDKN1A, GPR146, PTGES3, PGPEP1, CEP295, RUSC2, BPTF, CTNNB1, NSFL1C, TMCC2, LCA5, CBX3, ELAVL1, CEP290, SETD1A, IRAK4, RGL1, C2CD5, PABPC1L, LAMTOR2, HEXD, PTCH1, CCND2, RBBP6, KMT2A, TRIM41, PRDM11, AKNAD1, EIF4G3, TEAD3, HELQ, SMARCAD1, CFAP92, SLIT3, GIN1, NEK8, HYCC1, SQOR, PTGS2, MTMR6, SPOP, RNPS1, DHRS3, RBFOX2, STXBP5, ZNF143, TRPC1, STARD9, ABCD4, TTC7A, ATP13A2, GALNT2, MAP3K5, FUT8, HOXA5, NUP160, MVB12A, CCNT2, SPTBN1, RGS10, RBM27, GP5, CAMKMT, CCND1, MED12L, TRMT6, ECT2, LRRC17, TRIM59, KCNJ12, DGCR8, MAPK12, HPS3, SIRT5, XYLT2, SNX29, NUDT15, TTC13, SEC22C, NOL4L, LDB1, TCIRG1, KMT2E, HMG20A, CCDC28A, PLS3, GLS2, STAT6, RAB5A, N4BP2, VSTM4, CD226, SMC6, ABL1, GINS2, CFAP210, MAP4K5, CCDC149, COL5A1, LZTS3, ZDBF2, ERI3, GFOD2, PDE7A, TRERF1, SUGP2, SPIN1, RGS9, KCNMB2, RNF168, PBRM1, SLC41A3, RFX3, DIP2A, INO80D, GTF3C1, GPSM2, BSG, DENND2C, MANBA, RRM2B, SLC38A12, PIAS4, SLMAP, MCRIP1, SURF6, CDC42EP1, GPNMB, COMP, WDR11, BICRAL, BABAM1, GDE1, FOXP1, ZC3H7A, ZBTB14, ERCC5, HEY1, RACK1, ADD1, RUFY1, ARSG, LARP4B, SPATA7, TRAPPC12, SAFB2, DENND4C, ZCCHC4, RHOQ, IFNLR1, PTCD2, NPAS2, TYW1, TGFBR2, CSK, SRSF5, ABCC5, RGS3, NR1D2, SLC6A20, TNFSF10, CCDC171, MSANTD2, IKBKB, FIRRM, ZNF302, SPAG9, MYF6, FBXW7, EYA3, UBE2T, ALMS1, EPB41L4B, MST1R, PRRT1B, ABI3BP, APBA1, TIAL1, ANKRD26, WTAP, MAML3, CTDSPL, ZNF711, SLC25A42, MIA3, METTL27, APCDD1L, KIRREL3, COQ10A, GNAL, BAZ2B, CHN1, LIN9, PROSER1, MAP1A, ACP6, HNRNPH1, DNAH1, BORCS6, MTMR2, JTB, APBB2, SLC4A7, MATR3, OSBPL9, ZMYND11, HMGA2, PROX2, NUCLEOLIN, CTXN2, CRIP2, DMRT2, P4HA1, TXLNA, HBEGF, USP30, NRN1L, DPT, TMEM174, SANBR, CCDC77, RASGRP1, TSPAN18, VEPH1, CPPED1, OTUD4, IPO11, FMNL2, IQCB1, RDX, FLRT2, PARD3, NINL, ABCC10, NHSL3, NAA50, EPC1, KMT2C, HNRNPA3, PLEKHF1, PATJ, PHYKPL, FN3K, ELAVL2, SRSF6, KHDRBS1, TRA2A, CLIP1, DRAM2, FAM13A, PSD3, TCF12, ERICH3, VIPAS39, LGR4, ATPAF1, SLC29A1, GMDS, FERMT2, OBSCN, BRD2, RIN3, PUM3, MLEC, HBP1, EIF3B, PUM1, SUN1, DLG2, QKI, PGF, PACSIN3, RIOX2, PPHLN1, HCFC2, KANSL1L, ATG13, DST, CLSPN, ZNF335, UXS1, PAM, SHB, ENAH, NUMB, AFAP1L1, CHD9, TRAPPC13, TSNARE1, NCOA6, DENR, NAF1, DSEL, TRAPPC8, KCTD15, ZNF362, MAP4K4, ZEB2, TEX11, AGPAT3, TMEM94, SEPTIN9, CARNS1, ZNF207, BBOF1, PICK1, ATP9B, ASXL2, NADK, WWP2, FCN2, RAB8B, CRACR2A, NCOA5, ZMYM4, PXN, RAI14, BRCA2, PLEKHB2, UBXN7, ZBTB44, MLLT10, AGPAT4, NIPA2, ANKRD34B, PLB1, TNRC6C, RUNX1T1, FAP, ZNF469, IDE, MFN1, MPP7, HEBP2, SIMC1, CEP15, SIPA1L1, ZDHHC14, GEMIN4, RANGAP1, BICRA, FBXO38, UST, PDP1, TPM1, EXOC3L1, SFT2D2, RBMXL1, EWSR1, MOB3A, ARFIP1, CTSB, UBE2E2, SORBS1, THRB, TMCO6, PLCE1, ASNS, SEPTIN7, FAR1, TLL1, SERPINE2, USO1, TNS1, USP38, NOVA1, KLC1, CLCC1, SESN2, MYLK, GNAO1, ZFX, KCNJ5, GABRG3, ZNF212, ANAPC10, OSBPL2, SLC24A2, PLIN2, SLC25A37, CCL20, GTPBP3, MEIS1, SH3D19, PTGFR, MCCC2, ADAP2, HAPLN2, SIRT1, SFRP4, SNX4, SALL3, ATRX, PJA2, PIK3CA, GINS3, TRDMT1, BTBD10, SFXN3, HOXB5, ANO10, NAV3, KLF10, GRM5, BTBD8, MSRB3, HESX1, SIRT3, TATDN1, TLK1, CD44, TMEM185B, LRRC1, VANGL2, SLC39A10, ZBTB7B, PIGG, ADARB1, SRC, CDV3, LUC7L2, PPCS, TIFA, KIF27, RAPH1, ARL13B, FUBP1, NTAQ1, KITLG, RTTN, PRKCE, DHRS7B, RIF1, SHLD2, ELP4, VPS13B, BRD4, SLC26A5, RTN4IP1, RELCH, SRPK2, TK2, HMGCR, DNAL4, GALK2, CRYZ, SPART, PECAM1, FKBP15, RNH1, PRKAG2, RAF1, PIM1, STXBP6, WNT9A, SMYD4, BZW2, SETBP1, CMTR2, TMEM186, ARSJ, KIF11, NIBAN2, CRY1, SPATA20, ADAM23, ALDH1A3, CENPP, ZNF76, MVB12B, CAPN15, MVP, SRGAP2, MTHFD1L, DBR1, ZC3H11A, FBXL20, LTBP1, RASSF5, PDPN, ZBTB18, AKT1, ACAD9, SNX11, AMMECR1, DGKH, CP, PLXNB2, TTC14, MRPS18C, CDKL2, RFLNB, EFR3A, RAI2, DGKE, UBXN2B, RMP64, STOX2, PRKG2, FOCAD, TMUB1, CD164L2, TMEM161A, DLGAP4, FLNB, LGALS2, HMBOX1, ERAL1, CIDEA, CAMLG, LRRC34, CNTRL, BMP8A, ANKLE2, ATP2B2, NCALD, PPP1R26, PRKDC, TMX2, TRIP12, LCT, OSR2, MTSS1, ANKRA2, ADPRH, TENT2, VAC14, SFI1, EZH2, TIPE1, MGME1, NFKB2, MYSM1, BLOC1S3, DPYSL2, BCKDHB, RCC2, HERPUD1, G2E3, CCNT1, KCNK2, LUC7L, VGLL4, UEVLD, DHX34, RNF6, RBM43, ACACA, CSNK1D, SKI, ARHGEF10L, SETD5, LAMTOR3, NASP, PDGFB, PNISR, ALK, ADAMTSL2, PPFIBP1, TRANK1, TRPM2, MTUS1, PLXDC1, TASP1, PNPLA3, ATG5, CTTN, ADGRG6, NDFIP2, IFNAR2, MOB2, COL12A1, TMTC3, U2SURP, C20orf173, PPP4R3A, SEL1L3, PDE5A, ITIH6, TM4SF18, YLPM1, NPDC1, APP, GPC2, IL6R, IL1RAP, USP34, SIK3, SMAD4, CISD3, OTULINL, WDSUB1, TXNDC11, KANSL3, TPRA1, MTBP, DNAJC2, PITX1, PLAG1, KCNN3, PPP1R36, CHST12, ZMYM3, DMTF1, MRAS, ITGA2B, CDH17, ZDHHC18, POLR1B, MTRF1L, ARHGAP17, TM4SF19, VPS35L, STARD3, M6PR, LARGE2, NQO1, LAMB3, SENP6, HSPA4, SPTB, CDA, CABP2, PANX3, PLD6, HMGCL, FYTTD1, GLIS3, NOAZFP, EIF4G1, ANO5, CSF3, CDHR3, TTBK2, FDXR, LDLRAD1, CCDC92, HCN2, TRIM63, RFWD3, TCEA2, WNT5B, PLCB2, SLC8A1, PLAGL1, ZNF644, L3MBTL1, SAV1, TACSTD2, ARVCF, TSSC4, TRAK2, PARS2, DAGLB, TRAK1, CPS1, CLK1, SPDL1, S100Z, SLC35D4, CFAP418, RBL1, ZZZ3, SEC14L3, TFPI, PLEKHD1, MLLT3, TEAD1, TESK1, HGF, GLUD2, KIF14, SLTM, CCL5, ZC3H12B, DNAJB6, NPHP1, DHRS4, ZHX3, IRAG2, TMEM116, IFRD1, RNASEK, TNFRSF21, TP53INP1, HID1, AMY1A, FAM193B, RALBP1, SLC4A1AP, PLCH2, ABHD18, RTN4, CHEK2, CCDC69, LAMC2, CA9, IL1R2, STT3B, CCAR1, DOT1L, TTC31, BICD2, CBFA2T3, SH3PXD2A, CHRNB2, RMND5A, GNB1L, ICE2, ATF2, RNF19B, FRY, E2F7, FRMD8, PRKCD, BAHD1, KLC2, PLD3, ARL6, RAPGEF5, OSBP, AP4B1, STX16, LCMT2, GAS7, ABCA3, GATAD2A, CHMP2A, MEAF6, ATG7, MASP2, SLC2A14, CCNE2, EPS8, IL6, CNOT6, GADD45B, ANAPC1, TRMT61B, NT5C3B, STAG2, TMEM132B, LRATD2, AP1B1, SUMO2, RNF213, NAP1L1, F8A3, MN1, FSD1L, EGFL7, PDLIM7, IRF1, PCNT, NEDD1, SRR, ATAD5, SOCS1, FAM171A1, LHX6, SLX4, PCSK5, PSMA1, HOXA3, HK2, LINGO1, GK5, TUBGCP4, PLXNA1, ASB5, FAM149B1, SPG21, GPAT3, FGFR4, STAT5A, PHTF2, TMEM268, TUT7, CLASP1, NOXRED1, FAXDC2, POGLUT3, ZNF518A, USP28, CSRNP1, ADAM22, MSANTD4, DMTN, SOBP, MAP7D3, ECHDC1, GGACT, FAM221A, FTL, PHIP, SLC25A19, YAP1, ATF4, DBF4B, TTC21B, CDC34, CALCRL, HDAC4, ST3GAL3, TNRC6A, EIF4E2, CLK2, TCF7L2, PFKFB2, CIT, RAP1GDS1, CABP7, SLC20A1, PIANP, RPS7, MYB, GAPVD1, FAM114A1, GLE1, PDSS1, WFS1, ELMOD3, HK3, GJC2, SPRY1, GCG, MACO1, RNF103, NCOA7, DVL2, ZNF280D, SMAD5, DDTL, PIBF1, SPON2, PPP1R3G, FHIP1B, LMNA, KPNA6, CSPP1, PCNX1, RALYL, ANGPTL4, RPS6KB2, HLX, CUL2, STOML1, DYNC1LI2, NRBP1, ADCY7, C2CD2L, ODF2, POR, ITPKA, SCLT1, FBXO30, AP1S2, TGM4, TMEM171, NDRG1, PPP2R5D, IGFBP2, STK10, CFLAR, ZFYVE1, JADE1, PRRG1, FBLN1, EFCAB10, NDEL1, GTF3C3, CHAF1B, ATXN7L1, MYH13, TMEM80, BRWD3, HAGH, ANP32E, TAOK3, IDS, CARF, LSM6, FBXL8, AGRP, EIF2B5, PHB2, CLN8, NCOA1, TLK2, BHLHE41, SULF2, OVCH1, TNIP1, LDLRAD4, TERT, TCAIM, FGL2, TRAPPC5, PTGR3, HAUS8, SGMS2, WDFY3, LMLN, YTHDC2, PEAK1, PPM1B, HTD2, PHTF1, ZFPM1, POU2AF1, UHRF2, TLE3, PANK2, TMLHE, TMEM221, BMP4, RAB11FIP5, RNF111, ARNT, EPN2, CHD7, TRMT61A, ARHGEF12, FN3KRP, AGO2, RBPJ, MANBAL, GULP1, TIA1, RAB9A, DCUN1D4, YPEL5, TMED10, USP25, NAA38, ERI2, ZNF423, NUP58, RASGRP3, VANGL1, MTMR3, UBR3, SLC9A8, SPON1, ARHGEF10, ANKRD28, MSMO1, SELENOW, SDCCAG8, EYA4, CTBP1, NUP93, TSPOAP1, ADAM9, MORC1, STC2, TIGAR, SH2D4A, NAT9, SYCP2, SMAP2, AGL, MTX3, PDIA2, ARHGAP35, MRTFA, C12orf57, MAGI2, ADAMTS9, RNF19A, TP53BP2, POLQ, CNNM2, EIF2A, USF3, HELB, PM20D1, CLCN5, PUS7, PLEKHG4, MKI67, SEC31A, PATZ1, CDC42EP2, LYVE1, CHRDL2, KCNS1, CD2AP, BAK1, NEMP1, CAPN7, PPP4R1, CYRIB, PIP5K1C, KHDRBS3, RPAP3, MRTFB, NEDD4, SGCE, PTHLH, CYP26B1, NIPAL3, RANBP3, EP400, NNT, CCNG1, MDK, SMC4, CHIC1, SLC8B1, DUSP8, RWDD3, PRSS35, PLA2G6, C1GALT1, TRABD, SENP5, NADK2, JADE3, ATP2B4, UNC93B1, MADD, THUMPD2, OGT, IFT38, GNA14, ACER2, ATP2B1, PKNOX1, AP3S2, OSGEPL1, PHF20L1, ORAI3, ZKSCAN7, HOMER3, DCHS2, TRMT5, RMND1, FBXL15, HECTD3, CPSF6, YWHAB, SMARCA2, NPAT, COPS3, RPS14, TOGARAM1, RFX2, MACF1, ELOVL6, ZMYND8, YPEL1, KNOP1, SSR2, PRKCA, HOXA9, MNAT1, MICALL2, CENPX, MAP3K14, OXCT1, MSH4, GPR161, FBXO39, CSRP2, B3GNT2, PTP4A1, WDR26, RALGPS2, VEZT, AMD1, TAOK1, TCF3, ANKRD60, PCGF5, FAM171A2, WDR59, MORN5, ACTN1, GABARAPL2, DCBLD2, MTF2, GJA1, ARID5B, PDPK1, MPHOSPH9, WT1, ALPL, HECA, ITGA6, HSD11B1L, RTKN2, OCSTAMP, LARS1, INSIG1, IL1B, ZNF821, GATA2, VPS13A, JCAD, AARS1, STXBP4, SON, SYNM, RNFT2, COQ8A, ACADL, UBR1, AMBRA1, BGN, GHSR, BUD13, CARS2, NTM, KAT6B, BIN3, RNPEPL1, UGT2A1, ZCCHC8, SMAD1, CLASP2, GNAI3, FGFR3, MYO1C, SHC1, DENND1A, RPRD2, KATNAL1, SCYL3, LARP6, UNK, PTPN4, PRTG, CFAP144, FBXO32, ATL2, AKNA, SFXN4, ANKIB1, RTEL1, CECR2, LAMP2, RPAP2, OXR1, OGA, UIMC1, RIT1, CAPN2, NHERF1, PEBP4, SNX9, BORCS5, YPEL4, NFYB, PDXP, STIM2, RABGAP1L, CPLANE1, PPIP5K2, RALGPS1, AFDN, GPC5, ATP1A1, PRXL2A, ACKR3, CASKIN1, PLEKHH2, GLI3, CIB2, ITPR2, COL7A1, OSR1, ECH1, IFT80, UPK1B, CEP44, CHN2, TPK1, MLH1, HDLBP, ITPKC, POF1B, RNF130, SLC29A4, PRP4K, KSR1, DNM3, FBXL22, PALB2, ARMC8, ATM, ST6GALNAC4, HNRNPM, PTAFR, TLN2, PDE8A, NEK10, REXO5, SLCO5A1, PRKG1, PREX1, ANKRD44, GUF1, AGTR2, LYPLA2, ZBTB26, FGFR2, USP42, MMP9, LAMP5, GSE1, LIMS1, PDE6D, PCDH1, CCNJ, PLEK, BTBD3, RBMS1, TUBD1, HSF2, CELF1, ARHGAP10, PPP6R3, CPT1A, LMO2, CCNK, PRKCH, RUNX1, KATNAL2, OSMR, CAMKK1, CCNL2, TRPV2, ANKRD29, CBLL1, CDC42, METAP1D, SLC16A10, PLAGL2, NFRKB, BIRC6, TMEM9, SETDB1, PTBP2, SORCS1, PRRC2C, MKLN1, GPR62, RASGEF1B, SORL1, LRRFIP2, KIF18A, TENM3, SLC35E2B, SYNE3, VASN, SWT1, RGS12, GPHRA, WDR89, TM7SF3, TRAT1, CDK13, RPRD1A, KDM6A, HDAC10, BRCA1, PELI3, AUH, GATD1, RIOK1, FOXM1, CATSPER4, SLC45A1, PHC2, VEGFA, PRKX, LRRC39, SAMD11, KIAA0753, SENP7, PASD1, ZFAND4, ST6GALNAC6, OTUD7B, GSN, CSPG5, CX3CL1, CDK17, PALM2AKAP2, CYP27A1, B3GNT4, ZDHHC4, NLRP3, HPCAL1, EML3, INHBA, FBF1, CDAN1, PEX2, WSB1, GP1BB, YTHDF2, RBBP5, HM13, SLC23A2, NPTX2, DNPEP, TMEM242, RASGRF2, NHSL1, CHCHD2, MEF2D, OSTN, SDK2, MMP23B, MAP3K7, BLVRA, RFT1, LRRC15, TMEM198, SACK1F, SCNN1B, ATXN2, EFCAB5, GNAS, DNAH10, CMPK1, ANKS6, OIT3, SYNPO, ZNF692, TMEM150C, RAPGEF3, EVI5L, CREBZF, CWH43, ACTR3B, RBPMS, ST14, DNAJC12, LDAH, PAFAH1B2, MARCKSL1, ZNF639, IARS2, HERC4, MYBL1, RABGAP1, SBNO2, ARL6IP4, LMF2, RABGEF1, SLC8A3, LCLAT1, AKAP13, ABHD8, HHLA2, TTYH3, SNX19, IPCEF1, BDKRB2, THRAP3, COQ9, DGKB, PRRC2B, C6orf62, NEK7, FYN, VPS54, ADNP, LBR, RCAN1, MDM4, CAPZB, MYO9B, TRMT13, TFRC, IRAG1, SUOX, STAU2, UNKL, GGPS1, COPG2, ZNF839, PTCD3, ZC3H12A, MBNL2, RBM33, AP2B1, ASB6, CHERP, USP45, RHOB, SLC19A1, GOT2, QSER1, LTBP2, GTF3C5, PTPRD, ST3GAL5, TSPAN4, ZDHHC21, DGKD, DDX5, NIN, PIK3CD, NEO1, PSME4, KCNMA1, KBTBD8, KLF15, MIDEAS, BBOX1, DNAJA4, CAMKK2, TANC1, HNRNPH3, POLA2, GPBP1, CCDC137, OPHN1, LRRC31, PDE1B, ZFC3H1, FOXP4, ATRNL1, CCDC39, CDC14B, RNASEH1, SASS6, NAP1L4, MAP4, DYNC1I2, PAQR3, ADM, CLCNKB, SFSWAP, RPS6KA2, APBA2, NCEH1, YME1L1, ATF1, PIK3R3, STX11, CDC42BPA, RRAS, TIPRL, HOXA2, HMGCS1, POMT2, RIMS4, IRF2, CARD9, TMPO, ZBTB20, NUDCD1, MTA1, PTPRS, PPP1R12B, ORMDL1, HELZ2, TNRC18, FAIM, ZRANB1, REEP2, COL27A1, IL13RA2, RFK, TENT5A, ALDH3A2, CDKL5, ESRRG, CKB, NKTR, RPL21, DBNDD2, DMXL2, HOXB3, SMAD6, USP44, LHX8, KDM2B, ATRIP, RNF44, TAF2, INCENP, PDE1A, MOCS2, BRF1, DNAJB2, TRIM45, CROCC, RAB36, MAP2K3, LYSET, STAG3, DOHH, MYO1D, KCNRG, KLHDC8B, IGSF1, BRD1, DOLK, CHD4, FBLIM1, CSNK1G1, NR4A2, AARS2, SRSF3, JAGN1, CCDC14, OGG1, MAPT, TRIM54, NYX, CCDC124, BASP1, ADAMTS7, TMC3, FCSK, AQP1, IQSEC3, OASL, ACSS2, ABAT, GLCE, LTAP1, MKS1, RFC5, STX1A, ADD3, SNAP47, SFXN2, CAMK2B, G0S2, CACNA1C, OBI1, MATK, CYFIP2, HVCN1, EGLN3, TASOR, NFKBIE, HIVEP3, CNOT4, PRDX3, TIMM17B, PPP3CB, WDR20, CDC45, SRP54, SOCS6, AAMDC, DACH2, CDCP1, DEPDC5, IL4I1, TRAF3, SAMD4A, CLIC2, MAFG, CTC1, ASXL1, BMAL2, TMEM259, CDC42EP4, RADIL, RAVER2, JMJD1C, AGPAT2, EIF2AK1, CTNND1, SLC16A1, PHF3, PARD6A, FRMD4A, SRRM1, TCIM, UBE4B, HMGA1, FBXO11, DACT1, SEC24B, MAP4K3, SPOPL, LRBA, EEA1, KNL1, HECTD2, MACROH2A2, FHL5, SNAI2, KPNA2, ZNF319, WASHC4, PPP2R5E, PRPF3, IFT81, APPL1, EFCAB12, RBSN, SLC18A1, SDAD1, NIM1K, SRSF4, TIAM1, MNS1, MAST3, VWA5B1, ITFG2, SHC2, CUX1, PLEKHO1, CTBP2, PER3, ARHGAP21, SLC6A14, GLDC, ITGA1, AKAP9, ACSF2, ATP8B3, CPSF3, ASCL3, KPNB1, MLYCD, TPM2, PDLIM5, CARD8, SUPT3H, TEX9, TNFAIP1, GPLD1, MYL12A, RAB41, PLIN4, TSC22D1, HMMR, AKAP6, CAMK2D, SNRK, APOF, TBC1D7, HENMT1, NMRK1, LRFN3, CDIP1, HIP1, GALNT3, ZNF624, CTIF, NXPE3, GAS2L3, ATP6V0A2, SYNCRIP, IER3, RNF146, ATN1, ACP3, SESN1, ERCC6L2, NSUN3, EVA1A, GALNT7, NFKBIA, PATL2, TM9SF3, ZBED1, CCDC91, FLRT3, CREB3L1, USP4, NAPG, LUC7L3, IDH1, MAP9, GPAA1, SERPINH1, TUBGCP5, FAM234A, RCC1, GARNL3, FNBP1, ZBED4, NAIF1, BOK, RESF1, GRHL3, PRMT5, FBXO34, PPM1J, NT5DC4, DNMBP, ATMIN, CEP170, BRAF, DET1, RBM6, GBE1, SLC9D1, CNOT12, CDK14, ZRANB3, SFT2D3, MFSD6, DFFB, ETV6, OTOA, BRAT1, STON2, LPIN2, TADA2A, HARS2, ITGB1, KGD4, TACC1, ALX4, ID2, NANOS1, SLC38A10, ANKS1A, RIC1, PRDX1, RPL23A, C3orf18, BNC1, SCAF11, KLHL41, AKAP8, PLEKHF2, ECM1, TNK2, RASA1, ABCB8, TECPR2, PDE4B, CHTOP, KHDC4, GPATCH8, KTN1, EDA, CELF3, SMIM19, EDC3, MYOD1, MAVS, LPAR2, VSIG10L, PIGF, MYO5A, MRM1, ESD, TMEM98, KALRN, VTCN1, MALT1, RNPC3, POLK, GDPGP1, ERCC6, EXTL3, ZFYVE16, HK1, RPTOR, TNC, ACADS, ANKFY1, CCDC18, ZNF516, RBIS, EFHD1, SERINC1, HMOX1, MRPL24, GM2A, SOX5, SLC35A3, PDLIM3, DDX52, CENPV, FAR2, CFAP119, DDX11, SMAD2, CCDC88A, MED15, HEMK1, SLC25A12, PNPLA7, NIT1, WDR90, PCDH19, DECR2, BRD3, TMEM245, PURG, CPAP, MTO1, NDUFS3, KATNIP, C2orf42, DGCR2, ARL2, PLA2G10, LIF, ELMO1, CDS2, CREM, LRRC43, SGCB, ZNF518B, FHL3, DPY19L1, ACTG2, SFPQ, ZNF438, GSTZ1, DNAH12, CCL4, MAPK8IP3, RHEB, PTPRA, POSTN, CD63, PITPNM2, SPHK1, RMI2, PRDX6, WDR81, PCM1, ARFGAP1, PI4KB, PPP1R14D, IP6K1, ITGA3, IFITM5, TUBG1, TACC3, TNFSF15, OPN1LW, SCYL1, ZFAND2A, TGFB1, KYAT1, PHKA2, CDH13, RIPK3, CHRNA5, TNS2, MAGI1, SLF2, USB1, BBS12, L3MBTL3, YBEY, GMCL1, ASH2L, HNRNPA2B1, RIMBP2, CHST6, E2F8, PAQR7, DIAPH2, RPRD1B, DCX, SGTA, NUP98, SLX4IP, CYP24A1, COLQ, MRPS33, GGA3, PHF14, LPGAT1, ZBTB21, MACROD2, OSGIN1, RAPGEF2, ROBO3, NKPD1, PRDM10, CCDC88B, CCSER2, ADCK1, ARID4A, SREK1, SCG2, SOAT1, ADNP2, FGD3, CEP135, KIFC2, ZCCHC2, RB1CC1, IMPG2, GOLGB1, ALDH18A1, ABCA4, ZNF142, TUBE1, MOBP, PFKFB4, SQSTM1, XKR4, ILF2, AP3B1, NRSN1, USPL1, TAAR1, MAZ, ADGRA3, FNDC3A, CDK7, LYSMD4, TPM3, BCKDK, CAB39L, TCOF1, SRSF10, SRSF11, PEX11G, PRKAR1A, OSBPL1A, PIAS1, CCNL1, ZNF827, A2ML1, SCUBE1, C15orf62, CMBL, CEP128, PAN3, UBAP2L, ZGRF1, OTUD1, PUM2, GMPR2, PLA2G4A, PPARA, NF1, PALM, ST6GALNAC1, STARD13, SETD2, NOTCH2, DYSF, RNF126, TAF7, GLCCI1, AAR2, KIF20A, WASF2, SSR1, SLC30A7, PPP4R2, ACOX1, VAPB, RBM3, ZNF770, CHD1, TUBB1, STXBP1, MAB21L3, CDH2, CABLES1, PACSIN2, MEIS2, AWAT1, MTFR1, EHMT1, UFSP2, PAK4, MYD88, CTSK, CEP89, AHCYL1, SARDH, TMC1, CD47, CLCN6, CERS3, TET2, TBL1X, CEP83, HSPB9, ADPGK, PABPC4, L3MBTL4, RAPGEF6, RABGGTB, NUP35, SETD6, NOL8, EI24, NDST2, UBE2D3, TNFAIP6, TRIO, MPP3, SLC25A46, PEX7, PHF20, LAMB1, CAST, ITGAD, RPF2, GPR158, KLHL29, GPR75, NR2C1, RPS6KB1, STIM1, CLOCK, SNX8, C10orf88, NLRX1, RBM12B, SLC6A6, PTPDC1, KLHL2, KIAA1671, CMKLR2, NPS, CTDSPL2, SF3B1, PER2, CCN4, B3GNT9, MPP4, SPICE1, POLG, TNFSF8, AHRR, C5orf34, PSIP1, KLF11, ZFHX4, PTGR2, ZDHHC3, SLC71A1, RAB9B, HOXB6, GIPC2, EBF1, PIAS3, FOXN3, HMGB1, CASK, RPN2, SCAI, EPHB3, KCTD5, NR2F2, ANAPC7, RNF212B

Column: 40104_2023_864_MOESM13_ESM.xlsx-Sheet1-Unnamed_1
Caption: Our RT-PCR results were highly consistent with the mRNA-Seq results (Additional files 11, 12, **13**)  Additional file 13: Table S8. The RT-PCR result of genes related adipogenesis
Genes (6): BCL2, FASN, CCND1, PPARG, FABP4, PCNA

Column: 40104_2023_864_MOESM4_ESM.xlsx-Sheet1-Unnamed_6
Caption: A total of 6**4**  Additional file 4: Table S3. Information for all genome-level significant SNP related to the fat trait
Genes (27): TRPC4AP, PHETA1, CDKAL1, STOX2, TRUB1, SLIT2, ATP2A3, ANXA4, FOXP2, PACRGL, CLN8, FAM184B, CUX2, PLAG1, NCAM2, NDC80, MOB2, KCNH6, MSANTD4, MPPED1, NLGN3, GLRA2, KCNIP4, TMEM209, SV2B, NBAS, OSGIN1

Column: 40104_2023_864_MOESM5_ESM.xlsx-Sheet1-Unnamed_7
Caption: A total of 648 chromosome-wide significant SNPs (1/**5**)  Additional file 5: Table S4. Information for chromosome-level significant SNP related to the fat trait
Genes (65): PLAG1, TMEM209, PACRGL, TRUB1, MMP2, PRKN, FAM184B, SLIT2, SEL1L3, MICAL3, TEDC1, NR2F2, CCDC149, KCNIP4, P3H3, LSM14A, ANKMY2, NDC80, MYCBP2, GARRE1, ELP2, SNTG1, DLG2, QDPR, LEKR1, RPL5, BPGM, SOX2, MIPOL1, NOTCH1, WDTC1, LGI2, GPR162, NBAS, ARHGAP26, MOB2, QTMAN, CLCF1, ZCCHC4, TAPT1, HDAC7, GRXCR2, NCAM2, NKAIN2, PI4K2B, MAPRE2, NRXN1, ANAPC4, MPPED1, CUX2, ATP2A3, SLC6A5, PDE1B, KCNH6, TRPC4AP, AGAP3, NLGN3, NALCN, CDKAL1, JAKMIP1, PHETA1, CHST8, NME3, DIPK1A, STOX2
